Paper: PMC8503185
Gene lists read by software from the paper's tables and supplementary files (Rummagene). Names were converted to human gene symbols, whatever the organism studied; row order is not kept.

Column: Table_2.docx-0-Parameters; Table_1.docx-0-Parameters
Caption: Click here for additional data file
Genes (11): CCL2, IL2, IL4, TNF, CXCL9, IL17A, CXCL8, IL6, CXCL10, CCL5, IL10
